Paper: PMC11642917
Gene lists read by software from the paper's tables and supplementary files (Rummagene). Names were converted to human gene symbols, whatever the organism studied; row order is not kept.

Column: pgen.1011496.s008.xlsx-Adhesome-Y_Human_component_and_C_elegans_component_as_identified_in_Zaidel-Bar_2009
Genes (231): ABI1, ABI2, ABI3, ABL1, ACTB, ACTN1, ADAM12, AGAP2, AJUBA, AKT1, ANKRD28, ARF1, ARHGAP24, ARHGAP26, ARHGAP32, ARHGAP35, ARHGAP5, ARHGEF12, ARHGEF2, ARHGEF6, ARHGEF7, ARPC2, ASAP1, ASAP2, ASAP3, BCAR1, BCAR3, CALR, CAPN1, CAPN2, CASP8, CASS4, CAV1, CBL, CD151, CD47, CEACAM1, CFL1, CIB1, CIB2, CORO1B, CORO2A, CRK, CRKL, CSK, CSRP1, CTTN, CYTH2, DEF6, DLC1, DNM2, DOCK1, ELMO1, ENAH, ENG, EZR, FABP3, FBLIM1, FERMT1, FERMT2, FERMT3, FHL2, FLNA, FYN, GAB1, GIT1, GIT2, GRB2, GRB7, HAX1, HRAS, HSPA2, HSPB1, ILK, ILKAP, INPP5D, INPPL1, INSR, IRS1, ITGA1, ITGA10, ITGA11, ITGA2, ITGA3, ITGA4, ITGA5, ITGA6, ITGA7, ITGA8, ITGA9, ITGAD, ITGAE, ITGAL, ITGAM, ITGAV, ITGAX, ITGB1, ITGB1BP1, ITGB2, ITGB3, ITGB3BP, ITGB4, ITGB5, ITGB6, ITGB7, ITGB8, KCNH2, KEAP1, KTN1, LASP1, LAYN, LDB3, LIMK1, LIMS1, LIMS2, LPP, LPXN, LRP1, LYN, MACF1, MAPK1, MAPK8, MAPK8IP3, MARCKS, MMP14, MSN, MYH9, MYOM1, NCK2, NDEL1, NEDD9, NEXN, NF2, NISCH, NRP1, NRP2, NUDT16L1, OSTF1, PABPC1, PAK1, PALLD, PARVA, PARVB, PDE4D, PDPK1, PEAK1, PFN1, PIK3CA, PIP5K1C, PKD1, PLAUR, PLCG1, PLD1, PLEC, PPFIA1, PPM1F, PPM1M, PPP2CA, PRKACA, PRKCA, PRNP, PTEN, PTK2, PTK2B, PTPN1, PTPN11, PTPN12, PTPN2, PTPN6, PTPRA, PTPRF, PTPRH, PTPRO, PVR, PXN, RAC1, RACK1, RAPGEF1, RASA1, RAVER1, RDX, RHOA, RHOU, RNF185, RNF5, ROCK1, SDC4, SDCBP, SH2B1, SH3KBP1, SHARPIN, SHC1, SIRPA, SLC16A3, SLC3A2, SLC9A1, SMPX, SORBS1, SORBS2, SORBS3, SOS1, SPTLC1, SRC, SRCIN1, SSH1, STARD13, STAT3, SVIL, SYK, SYNM, TES, TESK1, TGFB1I1, THY1, TIAM1, TLN1, TNS1, TNS2, TRIO, TRIP6, TRPM7, TSPAN1, TUBA1B, VASP, VAV1, VAV2, VAV3, VCL, VIM, ZFYVE21, ZYX

Column: pgen.1011496.s008.xlsx-Adhesome-Unnamed_5
Genes (104): ABI1, ABL1, ACTB, ACTN1, ADAM12, AKT1, ARF1, ARHGAP26, ARHGAP33, ARHGEF12, ARHGEF2, ARHGEF7, ARPC2, CALR, CAPN8, CAV1, CBL, CD151, CD2AP, CIB2, CRK, CSK, CSRP2, CYTH3, DLC1, DNM2, DOCK1, ELMO1, EVL, FABP3, FHL2, FLNA, FYN, GAB1, GRB2, HRAS, HSPA8, IGF1R, ILK, ILKAP, ITGA6, ITGB1, ITGB1BP1, KCNH7, LASP1, LDB3, LPP, LRP1, MAPK1, MAPK8, MMP14, MYH10, NCK2, NDEL1, NF2, NISCH, OSTF1, PABPC1, PAK1, PARVA, PDE4B, PDPK1, PFN1, PIK3CA, PIP5K1A, PLCG1, PLD1, PPM1F, PPM1H, PPP2CA, PRKACB, PRKCA, PTEN, PTK2, PTPN12, PTPRA, PTPRB, PTPRD, RAC1, RACK1, RAPGEF1, RASA1, RHOA, RHOU, RNF185, ROCK2, SDC4, SHC1, SLC3A2, SORBS1, SOS1, SPAG9, SPTLC1, SRCIN1, STARD13, STAT5B, SVIL, TES, TLN2, TRIO, TRPM1, TSPAN1, VAV3, VCL

Column: pgen.1011496.s010.xlsx-Human_Genetic_Variants-Unnamed_1
Genes (32): ABL1, ACTB, ACTN1, ARF1, ARHGEF2, CALR, CAPN2, CORO1B, DNM2, EZR, FERMT1, FLNA, ILK, ITGA2B, ITGA5, ITGA8, ITGA9, ITGAD, ITGAV, ITGB1, ITGB2, ITGB3, ITGB4, ITGB6, ITGB7, LRP1, MYH9, PABPC1, PPP2CA, PRKCA, RAC1, VCL
